Source: Rummagene, which extracts columns of genes from supplementary tables. Genes are given as human symbols even where the study used another organism, and not in the table's order.

Genes (46): ABCB11, ABCC9, ABCG2, ABHD1, ACAN, ACAP1, ACE2, ACSL4, ACSL5, ACSL6, ACSM3, ACSS3, ACTN2, ADAM28, ADAM8, ADAMDEC1, ADAMTS3, ADAP1, ADCY1, ADGRG3, ADH1B, ADH4, ADM2, ADORA1, ADRA1A, ADRB1, ADTRP, AFP, AIM2, AKAP12, AKR1B10, ALOX5, ALOX5AP, AMACR, ANKRD37, ANO3, ANO9, ANXA13, AOAH, APCDD1, APOBEC3D, APOBEC3G, AQP6, AQP9, AR, ARHGAP44
Column: 41419_2026_9064_MOESM6_ESM.pdf-0-AASS

Genes (47): ARHGAP8, ARHGAP9, ARNT2, ARPC1B, ARSJ, ASAH2, ASB4, ASCL1, ASNS, ASPA, ASRGL1, ATP1A2, ATP6V0D2, AURKB, AVIL, AVPR1A, AXIN2, B3GNT3, BBOX1, BCAN, BCAS1, BCL11B, BCL2A1, BCL2L14, BICC1, BIRC3, BIRC5, BMAL2, BTK, BTLA, BTNL9, C12orf75, C16orf89, C16orf96, C1QTNF3, C1orf116, C2CD4A, C3orf52, C5orf46, C6orf132, C9orf152, CA14, CA4, CA5B, CABP4, CACNA2D3, COXFA4L3
Column: 41419_2026_9064_MOESM6_ESM.pdf-0-ARHGAP8_PRR5-

Genes (49): CAMK2A, CAMK4, CAPG, CARD11, CARD14, CARD9, CARMIL2, CASQ2, CAVIN2, CBLN4, CCDC170, CCDC183, CCDC88B, CCL13, CCL17, CCL2, CCL20, CCL22, CCL5, CCR4, CCR5, CCR6, CCR7, CCT6B, CD1C, CD1E, CD2, CD24, CD27, CD300C, CD300LB, CD300LF, CD300LG, CD36, CD37, CD38, CD3D, CD3E, CD3G, CD40LG, CD48, CD5, CD52, CD53, CD6, CD72, CD79A, CD86, CD8A
Column: 41419_2026_9064_MOESM6_ESM.pdf-0-CALHM6

Genes (49): CD96, CDC14C, CDC42BPG, CDCP1, CDH15, CELF6, CEP55, CERS1, CES4A, CES5A, CFAP57, CHRDL2, CHST1, CHST11, CKMT2, CLDN4, CLEC5A, CLEC7A, CLECL1, CLGN, CLIC5, CLSTN2, CNDP1, CNKSR2, CNNM1, CNTNAP3, COL24A1, COL25A1, COL7A1, COL9A2, CORIN, CORO1A, CRACD, CRACR2B, CRTAM, CRYBB2, CSF2RA, CSF2RB, CSF3R, CST7, CTH, CTHRC1, CTLA4, CTNNA2, CTSK, CTSS, CXCL1, CXCL3, CXCL6
Column: 41419_2026_9064_MOESM6_ESM.pdf-0-CD8B

Genes (46): CXCR1, CXCR3, CXCR6, CYBB, CYP1A1, CYP1A2, CYP26A1, CYP2A6, CYP2E1, CYP2S1, CYP39A1, CYP3A4, CYP3A43, CYP4A22, CYP8B1, DAAM2, DAB1, DAPP1, DBN1, DCANP1, DDI2, DDR1, DEF6, DEPDC1B, DHDH, DIAPH3, DKK3, DMGDH, DMKN, DNAJC5B, DNMT3L, DOCK2, DOK2, DRD1, DSG1, DUSP4, DUSP5, DUSP9, DYNC1I1, DYNLT5, DZIP1L, ECM2, EDAR, EFNA5, EGLN3, EHHADH
Column: 41419_2026_9064_MOESM6_ESM.pdf-1-CXCL8

Genes (41): ELFN1, EMB, EMID1, ENTPD2, EOMES, EPHB2, EPHB3, EPHB6, EPO, ESR1, ESRRG, ETV4, ETV7, EVC2, EXPH5, FABP4, FAM13C, FAM169A, FAM180A, FAM186B, FASLG, FBXO41, FCER1G, FCGBP, FCGR1A, FCMR, FCRL5, FERMT3, FFAR2, FFAR3, FGD3, FGFR2, FHDC1, FHL5, FHOD3, FMNL1, FMO2, FNDC1, FNDC5, FOXA3, FOXP3
Column: 41419_2026_9064_MOESM6_ESM.pdf-1-ELF4

Genes (48): FPR1, FPR2, FRMD3, FSIP1, FSTL3, FUT2, FUT4, FUT6, FUT7, FYB1, FZD2, FZD7, G6PD, GAL3ST1, GAL3ST4, GALNT15, GALNT18, GALNT6, GAPT, GAS7, GCK, GCNT3, GCSAM, GDPD3, GFPT2, GJB3, GLI1, GLUL, GLYAT, GMPR, GNAZ, GNB3, GOLGA6A, GP1BA, GPLD1, GPR132, GPR171, GPR18, GPR35, GPR37L1, GPR55, GPR68, GPR84, GPX2, GREB1, GRIN2D, GRPR, GSDMA
Column: 41419_2026_9064_MOESM6_ESM.pdf-1-FOXS1

Genes (47): GSTM2, GXYLT2, GYS2, GZMA, GZMK, GZMM, H2AC11, HAND2, HAPLN3, HAPLN4, HBB, HCAR2, HCAR3, HCK, HEPN1, HID1, HKDC1, HLA-DOA, HLA-DOB, HLA-DQA1, HLA-DQA2, HLA-DQB1, HLA-DQB2, HLF, HMGA1, HNF1B, HORMAD2, HOXD1, HPSE, HSD11B1, HSD17B13, HSH2D, HSPA6, HTR1D, HTR2B, HTRA3, ICAM1, ICOS, IER3, IFI27, IGDCC4, IGF2BP3, IGSF1, IGSF10, IGSF3, IKBKE, IL12RB1
Column: 41419_2026_9064_MOESM6_ESM.pdf-1-GSTM1

Genes (47): DRC11, IL1B, IL21R, IL2RA, IL2RG, IL32, IL4I1, INHBE, IQCH, IRX5, ITGA3, ITGAM, ITGAX, ITGB2, ITGB4, ITK, ITLN2, ITPR3, JAK3, JAKMIP1, JAKMIP2, JAML, JCHAIN, JSRP1, KAZN, KBTBD11, KCNB1, KCND3, KCNE5, KCNF1, KCNH3, KCNH4, KCNJ11, KCNK17, KCTD17, KIAA1549L, KIF1A, KIF3C, KLC3, KRT19, KRT23, KRT80, KSR2, LAD1, LAG3, LAIR2, LAMA3
Column: 41419_2026_9064_MOESM6_ESM.pdf-2-IL18

Genes (41): LAPTM5, LAX1, LCK, LCN2, LCP1, LDLRAD1, LEFTY1, LGALS2, LGALS9, LGI3, LGR5, LIF, LILRA4, LILRB4, LIMD2, LINGO4, LIPE, LIPH, LMOD1, LMTK3, LOXHD1, LOXL4, LPAR2, LPL, LRP12, LRP8, LRRC1, LRRC39, LSP1, LTA, LTB, LY6E, LY86, LY9, LY96, LYPD6, MACIR, MADCAM1, MAL2, MAMLD1, MAP4K1
Column: 41419_2026_9064_MOESM6_ESM.pdf-2-LAMP3

Genes (46): COXFA4L2, MARCHF3, MCF2L2, MCHR1, MCOLN2, MDGA1, MEI1, MELTF, MERTK, MEX3A, MFAP2, MLANA, MME, MMP25, MMP7, MMP9, MNDA, MOGAT2, MPDZ, MPZ, MROH7, MSC, MSI1, MST1R, MSTN, MTCL1, MX2, MYB, MYBL2, MYH3, MYH7B, MYO16, MYO1G, MYO7B, MYRIP, NAALADL1, NAT2, NCEH1, NCF1, NCF2, NCKAP1L, NCR3, NDRG4, NECAB2, NEURL3, SLC75A1
Column: 41419_2026_9064_MOESM6_ESM.pdf-2-MAPK13

Genes (48): NFKBIE, NKAPL, NKD1, NLRP14, NNMT, NOTUM, NPW, NQO1, NTRK2, NXPH4, OAT, OPRPN, OSCAR, OSM, OSR2, OXCT1, P2RX5, P2RY10, P2RY6, PACRG, PAFAH1B3, PAK6, PAPPA2, PARVG, PBX4, PCDH20, PCDHB6, PCED1B, PDCD1, PDE11A, PDE9A, PDGFRL, PDK4, PDZD7, PGM5, PHLDA2, PHYHIP, PIK3CD, PIMREG, PITX1, PIWIL4, PKIB, PKM, PLA2G2D, PLAUR, PLBD1, PLD4, PLEKHA4
Column: 41419_2026_9064_MOESM6_ESM.pdf-2-NFE2L3

Genes (48): PLEKHN1, PLIN1, PLIN4, PLPP2, PLPP7, PLPPR1, PLXNA4, PLXNB3, PMEL, PMEPA1, POF1B, POU2AF1, PRCD, PRKCB, PRKCQ, PRKN, PROM1, PROM2, PRR5L, PRR7, PSTPIP1, PTAFR, PTCH2, PTCHD4, PTGES, PTGFR, PTGS1, PTPN22, PTPN7, PTPRC, PTPRCAP, PTPRN2, PTPRO, PTTG1, PYCARD, PYGM, PYROXD2, QSOX1, RAB34, RAC2, RAD54L2, RAG1, RANBP3L, RASAL1, RASGEF1A, RASGRF1, RASGRP1, RASL10B
Column: 41419_2026_9064_MOESM6_ESM.pdf-3-PLEKHB1

Genes (49): RBP1, RECQL4, REEP2, RELB, REN, RGL4, RGS10, RGS16, RGS4, RHBDL2, RHBDL3, RHBG, RHCG, RHOBTB1, RHOF, RHOH, RHOV, RIN1, RNF125, RPL39L, RSPH1, RSPO3, RUNDC3B, RUNX3, S100A11, S100A14, S100A2, S100A4, S100B, S100P, S1PR2, S1PR4, SAMSN1, SASH3, SCN4A, SEC14L2, SEL1L3, SELE, SELENOM, SELPLG, SEMA3C, SEMA4A, SEMA6A, SERPINE2, SFN, SH2D1A, SH2D2A, SH2D5, SH3BP1
Column: 41419_2026_9064_MOESM6_ESM.pdf-3-RBM24

Genes (48): SHISAL2A, SHOX2, SIGLEC10, SIGLEC8, SIRPG, SIT1, SIX2, SLA2, SLAMF1, SLAMF6, SLAMF7, SLAMF8, SLC12A2, SLC13A3, SLC16A1, SLC16A11, SLC16A12, SLC16A3, SLC1A2, SLC1A5, SLC1A7, SLC25A47, SLC26A3, SLC2A1, SLC2A4, SLC2A6, SLC30A3, SLC34A1, SLC38A11, SLC45A2, SLC45A4, SLC4A11, SLC52A1, SLC5A11, SLC6A13, SLC7A7, SLCO1A2, SLCO1B3, SLFN13, SMIM32, SMPDL3B, SNAP25, SNX20, SOAT2, SOBP, SORCS2, SOWAHD, SOX4
Column: 41419_2026_9064_MOESM6_ESM.pdf-3-SHISA2

Genes (48): SP140, SP5, SPARCL1, SPATA18, SPATC1L, SPDYC, SPHK1, SPIB, SPINK1, SPINT1, SPINT2, SPN, SPP1, SRD5A2, SRSF12, SSTR2, ST8SIA1, STAT4, STEAP4, STPG3, STRA6, STUM, SULT1B1, SUSD4, SYK, SYN1, SYT1, TAGAP, TAS1R1, TBC1D10C, TBX3, TCAP, TESPA1, TFAP2A, TFAP2E, TFEC, TG, TGFB1, THEMIS, THRSP, TIFAB, TIGIT, TIMP1, TIMP4, TLDC2, TLR10, TLR7, TLR8
Column: 41419_2026_9064_MOESM6_ESM.pdf-3-SOX9

Paper: PMC13612402
